Paper: PMC6999596
Gene lists read by software from the paper's tables and supplementary files (Rummagene). Names were converted to human gene symbols, whatever the organism studied; row order is not kept.

Column: v1.xml-Table_2-Target
Genes (8): PDCD4 STAT3 HMGB1 IL6R SOCS1 PTEN CHI3L1 ANXA1
